Paper: PMC8261504 (part 16 of 183)
Source: Rummagene, which extracts columns of genes from supplementary tables. Genes are given as human symbols even where the study used another organism, and not in the table's order.

Column: ADVS-8-2101458-s013.xlsx-S_Table_8_3_GSE21032-Unnamed_28
Caption: Supporting Table 8.3  Click here for additional data file
Genes (2427): AAAS, AADAC, AAK1, ABCA1, ABCB1, ABCB5, ABCC3, ABCC8, ABCG1, ABHD10, ABI3BP, ABLIM1, ACAN, ACAP2, ACAT2, ACER3, ACLY, ACOT6, ACOX1, ACP1, ACSBG2, ACSL4, ACSL6, ACTB, ACTC1, ACTG1, ACTN1, ACVR2B, ADAM10, ADAM15, ADAM17, ADAM2, ADAM21, ADAM22, ADAM28, ADAM7, ADAP1, ADAP2, ADCY1, ADCY2, ADCY4, ADCY7, ADCY8, ADCYAP1, ADGRE3, ADGRG1, ADGRG6, ADH1B, ADH4, ADH7, ADIPOQ, ADK, ADM, ADRB1, AFAP1L2, AFM, AGFG2, AGPAT3, AGPAT4, AGR2, AGT, AHCYL2, AHNAK, AHNAK2, AHR, AHSA1, AIMP2, AJM1, AJUBA, AK2, AK4, AKAP12, AKAP5, AKAP9, AKR1B1, AKT1, AKT2, AKT3, ALAD, ALCAM, ALDH1A1, ALDH1A2, ALDH1A3, ALDH1B1, ALDH2, ALDOA, ALDOC, ALG1, ALG2, ALPL, AMD1, AMDHD1, AMY1C, ANAPC16, ANGPTL2, ANGPTL4, ANLN, ANP32A, ANP32E, ANXA7, AP1AR, AP1S3, AP2A1, AP2M1, AP2S1, APBA2, APBB1IP, APBB2, APEX1, API5, APMAP, APOBEC3G, APOD, APOE, APOLD1, APP, APPL2, APRT, AQP3, AQP4, AQP7, AR, AREG, ARF5, ARF6, ARHGAP1, ARHGAP11A, ARHGAP33, ARHGAP4, ARHGAP44, ARHGDIA, ARHGDIB, ARHGEF12, ARHGEF16, ARHGEF25, ARHGEF6, ARID5B, ARIH2, ARL5B, ARPC5, ARPP19, ARRB1, ARSB, ARSL, ASAH1, ASAP1, ASB17, ASF1A, ASMTL, ATAD2, ATF6B, ATG12, ATG4B, ATG7, ATIC, ATL3, ATM, ATP13A4, ATP1A2, ATP1A3, ATP1B1, ATP2A1, ATP2A2, ATP2B4, ATP5F1B, ATP5MC3, ATP5ME, ATP6AP2, ATP6V0C, ATP6V1E2, ATP6V1F, ATP8B1, ATXN10, AURKA, AVP, AWAT2, AXIN1, AXL, B2M, B4GALT1, B4GALT2, B4GALT4, BACH2, BAD, BAG2, BAHCC1, BAK1, BAMBI, BATF, BAX, BBC3, BBOX1, BCAT1, BCL10, BCL2, BCL2L1, BCL2L2, BCR, BDH2, BEST3, BFSP1, BFSP2, BGLAP, BHLHE23, BHLHE40, BHMT, BICC1, BID, BIK, BIN1, BIN2, BIRC5, BLK, BLNK, BLOC1S1, BLVRA, BMAL1, BMAL2, BMP1, BMP4, BMP5, BMP7, BMPR1B, BNC1, BNC2, BNIP3, BOLL, BRAF, BRCA1, BRCA2, BRD2, BRD9, BRF1, BSPRY, BST2, BTBD3, BTF3, BTG1, BTG2, BTK, BTN3A1, BTN3A2, BTN3A3, BUB1B, C11orf24, C12orf56, C1D, C1GALT1, C1QA, C1QBP, C1QL4, C1R, C1orf115, C2, C4BPA, C4BPB, C5, C5AR1, C6, C8orf33, C9orf50, CA1, CA12, CA5B, CABCOCO1, CACNA1C, CACNA2D1, CACNB2, CAD, CADPS, CALHM2, CALM1, CALM2, CALN1, CAMK2B, CAMK4, CAP2, CAPG, CAPN5, CAPN7, CARM1, CASP7, CASP8, CASQ2, CAT, CAV1, CAV3, CBL, CBLL1, CBX1, CBX3, CCAR1, CCDC122, CCDC15, CCDC174, CCDC181, CCDC28B, CCDC69, CCDC82, CCDC86, CCL18, CCL21, CCL28, CCL5, CCL7, CCN2, CCN5, CCNA2, CCNB1, CCNB2, CCNC, CCND1, CCNE1, CCNE2, CCNF, CCNG1, CCNG2, CCNP, CCR2, CCR8, CCR9, CCT3, CD14, CD163, CD1C, CD1D, CD22, CD24, CD247, CD28, CD34, CD36, CD3E, CD40, CD40LG, CD44, CD48, CD63, CD68, CD69, CD7, CD79A, CD80, CD82, CD8A, CD8B, CDC14B, CDC16, CDC20, CDC23, CDC25A, CDC25C, CDC37, CDC40, CDC42, CDC42EP3, CDC42SE1, CDC45, CDC50B, CDC5L, CDC7, CDCA2, CDH1, CDH11, CDH16, CDH2, CDK1, CDK11B, CDK16, CDK4, CDK6, CDK8, CDKN1A, CDKN1B, CDKN2B, CDKN3, CDS1, CDV3, CDX4, CEACAM1, CEBPB, CEBPD, CELA2A, CELF3, CENPF, CEP164, CEP170, CEP192, CEP290, CERS4, CES1, CETP, CFAP298, CFB, CFI, CFLAR, CGGBP1, CGN, CH25H, CHAC1, CHAF1B, CHD7, CHD9, CHEK1, CHMP6, CHN2, CHP2, CHRM5, CHRNA1, CHRNB1, CHRNB2, CHRNB4, CHST11, CHST3, CHST9, CHUK, CIAO3, CIRBP, CISD3, CITED2, CIZ1, CKAP2L, CKS1B, CKS2, CLCF1, CLDN1, CLDN19, CLDN2, CLDN20, CLDN3, CLDN4, CLEC2D, CLEC3B, CLIC2, CLIC4, CLINT1, CLIP1, CLIP4, CLN5, CLN8, CLPTM1, CLSPN, CLSTN1, CLTA, CMTM3, CNGA1, CNOT10, CNOT9, CNR2, CNTN1, COL18A1, COL1A2, COL3A1, COL4A1, COL4A3, COL4A6, COL5A1, COL6A1, COL6A2, COL7A1, COL8A2, COPA, COPS2, COQ4, CORO2A, COX15, COX4I1, COX7A1, COX7B, CP, CPA5, CPD, CPEB4, CPED1, CPNE2, CPSF3, CPT1A, CPXM2, CPZ, CR2, CRABP2, CREB1, CREB3L2, CREB3L3, CREBBP, CREG1, CRHBP, CRIM1, CRKL, CRMP1, CRTC1, CRYAB, CRYGA, CRYGD, CSF2, CSF2RA, CSGALNACT1, CSNK1A1, CSNK1D, CSNK1E, CSNK2A1, CSNK2B, CSPG4, CSRP2, CST7, CSTF1, CTLA4, CTNNB1, CTNND1, CTRB2, CTSB, CTSC, CTSK, CTSZ, CTTNBP2, CUEDC2, CXCL10, CXCL11, CXCL12, CXCL14, CXCL3, CXCL6, CXCL8, CXCL9, CXCR1, CXCR4, CXXC5, CYB5R1, CYB5R5, CYBB, CYP19A1, CYP1A1, CYP1A2, CYP1B1, CYP20A1, CYP2C18, CYP2C9, CYP39A1, CYP3A4, CYP4V2, CYRIA, CYRIB, CYSTM1, CYTH2, DAD1, DAZL, DBNL, DCBLD2, DCK, DCP1A, DCP2, DCPS, DCTPP1, DDB1, DDB2, DDIAS, DDIT3, DDT, DDX31, DDX5, DEFA4, DEFB113, DEFB121, DEGS1, DENND1B, DENND4B, DGAT1, DGAT2, DGKK, DHFR, DHRS3, DHRS7, DHTKD1, DIAPH2, DIP2C, DIPK1A, DIXDC1, DLG1, DLGAP5, DLL1, DLST, DMTN, DNAJA1, DNAJB2, DNAJC10, DNAJC21, DNAJC7, DNAJC9, DNASE1L3, DNHD1, DNMT3A, DNMT3B, DNPH1, DOCK2, DONSON, DPH6, DPM1, DPP4, DPYSL2, DPYSL3, DRC3, DRD4, DSC1, DSCAM, DSG1, DSTN, DSTYK, DTL, DTX1, DUSP1, DUSP16, DUSP2, DUSP4, DUSP6, DUSP9, DUT, DVL1, DYNC1H1, E2F1, E2F3, E2F4, EBAG9, EBP, ECH1, ECHS1, ECM1, ECM2, ECT2, EDN1, EDNRA, EEF1AKMT1, EEF1E1, EFNA3, EFR3A, EFS, EGFR, EGLN2, EGR1, EGR2, EGR3, EHD3, EHF, EHHADH, EHMT1, EHMT2, EI24, EIF2A, EIF2S1, EIF3E, EIF4A1, EIF4E, EIF4E3, EIF4EBP2, EIF4G1, EIF4H, EIF5A, EIF5A2, ELL2, ELOB, ELOC, ELOVL2, ELOVL5, ELOVL6, EMC3, EME2, EML1, EMP1, EMP2, ENDOU, ENO2, ENPP1, ENPP2, ENTPD2, EPAS1, EPB41L3, EPHA2, EPHA4, EPHA5, EPHX2, EPM2A, EPM2AIP1, EPN3, EPO, EPPK1, EPS15, EPS8, EQTN, ERBB2, ERBB3, ERBB4, ERG, ERGIC2, ERRFI1, ESD, ESR1, ESRRG, ETFB, ETS1, ETV1, EVL, EXO1, EXOC4, EXOC8, EXOSC1, EXOSC10, EXOSC4, EXT1, EYA3, EZR, F11R, F2RL3, F5, F7, FA2H, FABP6, FAM111A, FAM162A, FAM171A1, FAM8A1, FANCB, FANCC, FANCF, FAP, FARP2, FARSA, FAS, FASN, FBL, FBLN1, FBLN2, FBP1, FBXO17, FBXO22, FBXO32, FBXO46, FBXO6, FBXW4, FBXW7, FCER2, FCGBP, FCGR2A, FCGR2B, FCGR3B, FCHSD1, FCRL4, FEN1, FES, FETUB, FEV, FGF10, FGF13, FGF18, FGF8, FGFBP1, FGFR1, FGFR2, FGG, FGL2, FH, FHL2, FHOD3, FIBP, FKBP11, FKBP1A, FKBP5, FKBP8, FLOT2, FMNL3, FN1, FNDC1, FNDC3B, FNIP1, FOS, FOSB, FOSL1, FOXA2, FOXC1, FOXD1, FOXM1, FOXO1, FOXO3, FOXQ1, FPR2, FRS2, FST, FTL, FUS, FUT9, FXYD4, FYN, FZD10, FZD8, G6PC1, G6PC2, GAB1, GABARAPL1, GABBR2, GABRB3, GABRG2, GABRP, GABRR1, GAD1, GAD2, GADD45A, GADD45B, GADD45G, GALK1, GALNT1, GALNT2, GALNT3, GALNT7, GAP43, GASK1B, GATA1, GATA3, GATA6, GATB, GBP1, GCKR, GCLC, GCNT1, GDF15, GDI2, GDNF, GEMIN6, GEMIN7, GFI1B, GFPT1, GGA2, GGT6, GHR, GIMAP6, GINS3, GIP, GIPC1, GJB1, GJB5, GLA, GLB1, GLDC, GLIS3, GLRA1, GLRA3, GLRX, GLRX2, GLUL, GLYATL1, GMEB2, GMPS, GNA11, GNAI3, GNAO1, GNAQ, GNAS, GNAT1, GNB1, GNB4, GNG10, GNG11, GNG13, GNG2, GNG4, GNG5, GNG8, GNGT1, GNGT2, GNPAT, GNPNAT1, GNS, GOLGA2, GOLGA4, GOLGA7, GOLM1, GORASP2, GPAT2, GPATCH8, GPC3, GPD1, GPN2, GPR180, GPR37, GPRC5A, GPSM3, GPX7, GRAMD2B, GRB10, GRB2, GREM2, GRID2IP, GRIK5, GRIN1, GRK2, GRK3, GRN, GRSF1, GSC2, GSTO1, GTF2A1, GTF2B, GTF2H2, GTF2IRD1, GTF3C5, GUCY1A1, GUCY1A2, GUCY1B1, GXYLT1, GXYLT2, GZMA, GZMB, H1-2, H1-5, H2AC11, H2AC14, H2AC20, H2AC6, H2AX, H2AZ1, H2BC1, H2BC14, H2BC26, H2BC3, HADH, HAL, HAO2, HARS1, HAUS4, HBEGF, HBP1, HBS1L, HCAR2, HCAR3, HDAC3, HDAC4, HDGF, HDGFL3, HEATR6, HECTD1, HELLS, HERPUD1, HERPUD2, HES3, HEXA, HEY2, HEYL, HGD, HGF, HGS, HID1, HIF1A, HILPDA, HIPK1, HIPK2, HK1, HLA-A, HLA-C, HLA-DQB1, HLA-DRB1, HLA-DRB3, HLA-E, HLA-G, HLX, HMBS, HMGA2, HMGB2, HMGB3, HMGCL, HMGCS2, HMGN1, HMGN3, HMMR, HMOX1, HNF1A, HNRNPA2B1, HNRNPAB, HNRNPDL, HNRNPF, HNRNPUL1, HOMER3, HOPX, HOXA9, HOXB2, HOXC8, HPGD, HPRT1, HRAS, HRH1, HROB, HS3ST3B1, HSD17B12, HSD17B3, HSD17B4, HSF1, HSF2, HSP90AA1, HSPA12A, HSPA1B, HSPA2, HSPA4, HSPA8, HSPB1, HSPD1, HTR4, HTRA1, HTRA2, HUWE1, HYOU1, IAPP, IARS2, IBTK, ICA1L, ICAM1, ICAM3, ID2, ID3, ID4, IDH1, IDH2, IDI1, IDS, IER3, IER5, IFI16, IFI27, IFI44, IFI6, IFIH1, IFIT1, IFIT2, IFIT3, IFITM1, IFITM2, IFNA14, IFNA17, IFNA8, IFNGR2, IFT46, IGF2R, IGFALS, IGFBP3, IGFBP4, IGFBP5, IGFBP7, IGSF6, IK, IKBKB, IL10, IL10RA, IL10RB, IL12A, IL12B, IL12RB2, IL13, IL16, IL17RA, IL18R1, IL18RAP, IL1A, IL1B, IL1R2, IL1RN, IL20, IL20RB, IL24, IL2RG, IL4, IL4I1, IL6, IL7R, IMPACT, IMPDH1, IMPDH2, INCENP, INF2, ING1, INMT, INO80, INO80E, INPP5A, INPP5D, INPPL1, INTS4, IPO7, IPO9, IQGAP1, IQGAP2, IQGAP3, IRAG2, IRAK1, IRAK4, IRF1, IRF2, IRF3, IRF6, IRF7, IRF8, IRS1, IRX3, ISG15, ISG20, ISG20L2, ISL1, ISOC1, ITFG1, ITGA1, ITGA2, ITGA2B, ITGA3, ITGA4, ITGA6, ITGA8, ITGAV, ITGAX, ITGB1, ITGB3, ITGB5, ITGB7, ITM2A, ITM2B, ITPKA, ITPKB, ITPR1, ITPR2, ITSN1, JADE3, JAG1, JAK3, JAKMIP1, JAM2, JARID2, JCAD, JMJD1C, JMJD6, JMJD7, JMJD7-PLA2G4B, JPH3, JUN, JUNB, JUND, KANK2, KAT2B, KCNC3, KCNJ15, KCNJ9, KCNN4, KCNS1, KCTD11, KDM6A, KDM6B, KDM7A, KHDRBS1, KHDRBS3, KIAA0586, KIDINS220, KIF18A, KIF5A, KIZ, KLF2, KLF7, KLHDC4, KLHL21, KLHL23, KLHL35, KLHL7, KLK6, KLKB1, KLRC1, KLRC2, KLRD1, KLRG1, KNG1, KNL1, KPNA1, KRAS, KRT1, KRT13, KRT17, KRT19, KRT2, KRT6B, KRT8, KRT86, KRTAP10-3, KTN1, L1CAM, LAD1, LAIR1, LAMA3, LAMA4, LAMB1, LAMC1, LAMP5, LARS1, LATS1, LBH, LCAT, LCK, LCMT2, LCN2, LCOR, LDHAL6A, LDHAL6B, LDHB, LDLR, LECT2, LEF1, LEP, LEPR, LFNG, LGALS3BP, LGALS9, LGMN, LHB, LILRA1, LIMS2, LIN7B, LIPC, LIPE, LITAF, LMF2, LMNA, LMO2, LMO3, LNPEP, LOC728392, LOX, LOXL1, LOXL2, LPAR3, LPAR5, LPAR6, LPCAT3, LPIN1, LPL, LRIF1, LRP2, LRP4, LRP6, LRRC28, LRRC46, LRRC61, LRRC8B, LRRFIP1, LTBP2, LTBR, LTV1, LUC7L2, LY6E, LYN, LYPD1, LYZ, MAD1L1, MAD2L1, MAF, MAFA, MAFK, MAGEA3, MAGEA6, MAGED1, MAGEF1, MAGI2, MAGOHB, MAML2, MAML3, MAN1A1, MAN1A2, MANF, MAP1B, MAP1LC3A, MAP1LC3B, MAP2K1, MAP2K2, MAP2K3, MAP2K4, MAP2K6, MAP3K14, MAP3K5, MAP3K7, MAP4K4, MAPK1, MAPK11, MAPK12, MAPK13, MAPK14, MAPK3, MAPK7, MAPK8, MAPK9, MAPKAPK2, MASP1, MAST2, MAT1A, MATK, MAX, MBLAC1, MBOAT2, MCCC1, MCF2L, MCL1, MCM10, MCM2, MCM3, MCM3AP, MCM4, MCM5, MCM6, MDH1, MDM2, ME1, MECP2, MED12, MED13, MELK, MEN1, MEST, METAP1, METTL18, MFAP1, MFAP2, MFAP4, MGP, MGST1, MIA3, MIF, MIS18BP1, MKRN1, MLH3, MLLT10, MLLT11, MLST8, MLYCD, MMAB, MMP1, MMP13, MMP2, MMP24, MMP9, MN1, MORC3, MORF4L1, MPDZ, MPL, MPRIP, MRPL28, MRPL35, MRPL9, MRPS22, MRPS23, MS4A1, MS4A12, MSH6, MSLN, MSRA, MST1, MSTN, MSX2, MT-ATP6, MT-CO2, MT-CO3, MT1A, MT1X, MT2A, MTMR11, MTOR, MUC15, MUC17, MVK, MX1, MXD4, MXI1, MYB, MYBL1, MYC, MYL12B, MYLIP, MYO1B, MYO1F, MYO5A, MYO7A, MYOM3, MYT1L, NAA25, NAALADL2, NAB1, NAGA, NAMPT, NAP1L3, NBAS, NBL1, NBN, NCAN, NCAPG, NCAPG2, NCAPH, NCBP1, NCF2, NCK1, NCOA6, NCOR2, NDC80, NDN, NDOR1, NDRG1, NDRG2, NDRG4, NDST4, NDUFA2, NDUFA3, NDUFS6, NDUFV2, NEBL, NECAB2, NECAP1, NECTIN3, NEDD4, NEDD8, NEFL, NEK1, NEK2, NEK3, NEK6, NELFE, NELL2, NEO1, NES, NEU1, NEURL1, NEUROG3, NF1, NFATC1, NFATC2, NFE2, NFE2L2, NFE2L3, NFIB, NFKB1, NFKB2, NFKBIA, NFKBIE, NFYA, NGEF, NGF, NGFR, NGLY1, NGRN, NHP2, NIBAN1, NID1, NIP7, NIPAL3, NKX2-1, NKX2-5, NLGN1, NLRP11, NLRP3, NMI, NMT1, NNMT, NOD2, NOG, NOL3, NOL4L, NOP56, NOS2, NOTCH1, NOTCH4, NPPB, NPR2, NPTX1, NQO1, NR0B2, NR1H3, NR2C2, NR3C1, NR4A1, NR4A3, NR5A1, NRAS, NRCAM, NREP, NRG1, NRIP1, NRP2, NRTN, NSDHL, NTN4, NTRK2, NTRK3, NUDT21, NUDT4, NUMA1, NUP107, NUP155, NUP188, NUP50, NUP54, NUP88, NUP93, NUPR1, NUS1, NVL, NXF1, NXPH3, OAS1, OAS3, OASL, OFD1, OGN, OLFML2A, OPCML, OPRM1, OR1E1, OR4K2, OR56A1, ORC1, ORC2, OSTF1, OSTM1, OTUD1, OVGP1, OXR1, P2RX5, P2RY12, P4HA1, P4HB, P4HTM, PABPC4L, PACSIN2, PAFAH1B3, PAFAH2, PAICS, PAK1, PAK2, PALM2AKAP2, PAM, PAN2, PANX1, PAPOLB, PARD6G, PARM1, PARN, PARP12, PARP4, PARP8, PATZ1, PAWR, PAX6, PAX9, PCBP2, PCDHB14, PCGF1, PCK1, PCLAF, PCNA, PCOLCE, PCYT1A, PCYT2, PDCD1, PDCD11, PDCD2, PDCD6, PDCL, PDE10A, PDE3B, PDE4A, PDE4D, PDE7B, PDGFB, PDGFRB, PDHA1, PDIA3, PDIA4, PDK3, PDLIM1, PDLIM4, PDPK1, PEAK1, PEDS1-UBE2V1, PEG3, PELI1, PELI3, PELO, PER2, PER3, PFDN2, PFDN4, PFKFB1, PFKM, PFN2, PGAM1, PGF, PGGHG, PGK1, PGPEP1, PGR, PHF14, PHF3, PHGDH, PHLDA2, PHLPP1, PI3, PI4K2A, PIAS1, PIAS2, PICALM, PIEZO2, PIF1, PIGA, PIGC, PIGH, PIGT, PIGV, PIK3C2G, PIK3CA, PIK3CB, PIK3CD, PIK3CG, PIK3IP1, PIK3R1, PIK3R2, PIM1, PIM2, PIN1, PIP4P2, PIP5K1A, PIP5K1C, PITX2, PKIB, PKLR, PKP1, PKP3, PLA2G10, PLA2G12B, PLA2G2A, PLA2G4A, PLA2G4B, PLA2G6, PLA2G7, PLAU, PLCB2, PLCG1, PLD4, PLD6, PLEKHA3, PLEKHM2, PLET1, PLIN2, PLK1, PLLP, PLOD2, PLPP3, PLPPR2, PLS3, PLSCR1, PLXNA2, PLXNB3, PMAIP1, PML, PMP22, PNCK, PNISR, PNLIPRP1, PNLIPRP2, PODXL, POGLUT1, POLA1, POLD2, POLD3, POLD4, POLE, POLE2, POLE3, POLQ, POLR1F, POLR2A, POLR2D, POLR2E, POLR2F, POLR2G, POLR2H, POLR2K, POLR2L, POLR3C, POLR3E, POR, POSTN, POU2F1, PPARD, PPARGC1A, PPAT, PPIA, PPIB, PPL, PPM1L, PPME1, PPP1R12A, PPP1R13B, PPP1R15A, PPP1R9A, PPP2CA, PPP2CB, PPP2R1B, PPP2R3C, PPP2R5B, PPP2R5C, PPP2R5D, PPP3CA, PPP3CC, PPP3R1, PPP6R3, PRAF2, PRAME, PRC1, PRDM1, PRDM14, PRDM8, PRDX2, PRELP, PRG4, PRICKLE1, PRIM2, PRKACA, PRKAG2, PRKAR1A, PRKAR1B, PRKAR2A, PRKAR2B, PRKCB, PRKCG, PRKCH, PRKCI, PRKCZ, PRKD1, PRKD2, PRKD3, PRKDC, PRNP, PROC, PRPS1L1, PRPSAP1, PRRC2A, PRSS12, PRSS2, PRSS23, PSAT1, PSMA1, PSMA2, PSMA5, PSMA6, PSMB1, PSMB10, PSMB2, PSMB3, PSMB4, PSMB5, PSMB6, PSMB7, PSMB8, PSMB9, PSMD11, PSMD12, PSMD2, PSMD3, PSME3, PSME4, PSPH, PTAFR, PTCD2, PTEN, PTGER4, PTGS1, PTGS2, PTHLH, PTK2, PTP4A3, PTPN11, PTPN22, PTPN5, PTPRD, PTPRN, PTPRS, PTX3, PUM2, PUM3, PVR, PWP1, PWP2, PXDC1, PXDN, PYCARD, PYGL, QKI, QPCT, QPRT, RAB1A, RAB27A, RAB27B, RAB28, RAB2A, RAB30, RAB40B, RAB40C, RAB5IF, RAC1, RAC2, RAC3, RAD1, RAD17, RAD23B, RAD50, RAD9A, RALBP1, RANBP9, RANGAP1, RAP1B, RAP1GAP, RAP1GAP2, RAP2A, RARG, RARS1, RASGRP3, RASL10A, RASL11B, RASSF1, RBBP8, RBFOX1, RBL1, RBM12, RBM14, RBM38, RBM44, RBM48, RBP1, RBP4, RCBTB1, RCBTB2, REEP3, REG3A, REG4, RELB, RERG, RETN, RETREG2, RFC2, RFC3, RHBG, RHD, RHEB, RHOA, RHOB, RHOBTB1, RHOBTB2, RHOBTB3, RHOC, RHOF, RHOH, RICTOR, RIPK1, RNASE1, RNF11, RNF126, RNF135, RNF144B, RNF19A, RNF19B, RNPC3, RO60, ROBO1, ROBO4, ROCK1, RPA1, RPA2, RPL13, RPL13A, RPL14, RPL18, RPL21, RPL22, RPL23, RPL27A, RPL30, RPL31, RPL4, RPL8, RPLP1, RPN2, RPP21, RPS10, RPS15A, RPS4Y1, RPS5, RPS6, RPS6KA1, RPS6KA2, RPS6KA3, RPS6KB1, RPSA, RRAGA, RRAGD, RRAS2, RRP12, RRS1, RTN4R, RUVBL1, RXFP2, RXRB, S100A4, S100A8, S1PR5, SALL2, SAMD5, SAR1B, SAT1, SATB2, SCAMP1, SCAPER, SCARA5, SCD, SCFD1, SCHIP1, SCN1A, SCN3B, SCP2, SDC1, SDC3, SDC4, SEC24C, SEC31A, SEC62, SEC63, SELE, SELENBP1, SELENOP, SEMA3C, SEMA3E, SENP6, SERF1A, SERPINB5, SERPINB8, SERPINE1, SERPINH1, SERPINI1, SET, SF3A3, SF3B2, SF3B5, SFN, SFRP1, SFSWAP, SFTPD, SGK1, SGO1, SH2B1, SH3BP5, SH3D19, SH3GL2, SH3KBP1, SHC1, SHC4, SHOX2, SIAH2, SIPA1L1, SIRT2, SIRT6, SIX1, SIX3, SIX4, SKP2, SLBP, SLC12A2, SLC12A4, SLC14A1, SLC16A3, SLC16A6, SLC16A7, SLC16A8, SLC16A9, SLC18A1, SLC25A1, SLC25A24, SLC25A28, SLC25A39, SLC25A53, SLC26A2, SLC26A5, SLC26A6, SLC29A1, SLC2A1, SLC2A5, SLC31A1, SLC33A2, SLC37A1, SLC38A1, SLC38A4, SLC39A1, SLC39A14, SLC39A4, SLC39A7, SLC3A2, SLC40A1, SLC43A1, SLC43A3, SLC47A1, SLC4A11, SLC4A2, SLC4A4, SLC4A7, SLC5A11, SLC60A1, SLC67A1, SLC6A11, SLC6A12, SLC6A20, SLC6A4, SLC7A11, SLCO1A2, SLFN12L, SLX4IP, SMAD2, SMAD3, SMAD4, SMAD5, SMAD6, SMAD7, SMAP2, SMARCA2, SMARCB1, SMARCC1, SMC1A, SMC2, SMC4, SMCO4, SMIM12, SMIM14, SMIM8, SMPD1, SNAPC2, SNAPC3, SNCA, SNRPA1, SNRPB2, SNRPD2, SNTB1, SNTG1, SOBP, SOCS2, SOCS3, SOCS4, SORBS1, SOS1, SOS2, SOX15, SOX4, SOX9, SP1, SP3, SPARC, SPCS3, SPHK1, SPI1, SPIB, SPINT1, SPMAP1, SPMIP6, SPP1, SPRYD7, SPSB1, SPTAN1, SPTB, SQLE, SQOR, SRC, SRGAP1, SRGN, SRI, SRM, SRPRA, SRRM2, SRSF1, SRSF2, SRSF6, SS18L2, SSRP1, SSTR2, ST3GAL1, ST3GAL2, ST3GAL5, ST6GAL1, STARD4, STAT1, STAT2, STAT5B, STC1, STING1, STK17A, STK3, STK31, STK32B, STMN1, STMN3, STMP1, STOM, STX1A, STX3, STX6, STX8, SULT1A1, SULT2B1, SULT4A1, SUMO2, SUPT5H, SURF1, SVIL, SYBU, SYCP3, SYK, SYNCRIP, SYNGAP1, SYNJ1, SYNPO, SYNPO2, SYPL1, SYT1, SYT10, SYT17, SYT4, TAB3, TACC1, TACC2, TAF10, TAF1A, TANK, TAP1, TARS1, TARS2, TAS2R9, TASOR, TAX1BP3, TBC1D9, TBCCD1, TBX15, TBX2, TBX6, TCERG1, TCF12, TCF7L2, TCN1, TDO2, TDP1, TDRD1, TDRD7, TENM4, TEP1, TEX12, TFAP2A, TFAP2B, TFAP2C, TFDP2, TFEB, TFF1, TFF3, TFPI, TFRC, TGFB1, TGFB2, TGFBI, TGFBR2, TGM2, TH, THAP11, THAP3, THBS4, THEMIS, THEMIS2, THOC3, THPO, THRA, TIAL1, TIAM1, TICAM2, TIFA, TIMM10B, TIMM17A, TIMM44, TIMM8A, TIPIN, TJP2, TJP3, TLE1, TLK1, TLR2, TLR4, TLR7, TLX2, TM4SF1, TMBIM6, TMCC1, TMED7, TMEM100, TMEM108, TMEM11, TMEM119, TMEM141, TMEM150A, TMEM184A, TMEM204, TMEM253, TMEM40, TMEM47, TMEM53, TMEM65, TMEM71, TMF1, TMOD1, TMPRSS2, TMTC4, TNF, TNFRSF11B, TNFRSF13B, TNFRSF18, TNFRSF25, TNFRSF4, TNFSF11, TNFSF9, TNIP1, TNNT2, TNRC6A, TNRC6B, TNS2, TONSL, TOP2A, TOP3A, TP53, TP53BP1, TP53BP2, TP53I11, TP53INP1, TPBG, TPD52, TPM2, TPP1, TPR, TPSAB1, TPX2, TRADD, TRAF2, TRAF3IP3, TRAF4, TRAIP, TRAM2, TRANK1, TRAPPC4, TRIB3, TRIL, TRIM11, TRIM14, TRIM22, TRIM26, TRIM33, TRIOBP, TRIP10, TRMT1L, TRNP1, TRPM4, TRPV3, TSEN34, TSEN54, TSFM, TSHR, TSN, TSPAN5, TSPAN6, TSPAN8, TTC21B, TTC39B, TTC7B, TTLL6, TTR, TTYH1, TUBA4A, TUBB, TUBB2A, TUBB4A, TUBB6, TUBGCP3, TULP3, TWIST1, TXK, TXN, TXNIP, TXNRD1, TXNRD3, TYK2, TYMP, TYRO3, UBA1, UBAP2L, UBE2D2, UBE2D3, UBE2E1, UBE2J1, UBE2J2, UBE2L6, UBE2S, UCHL3, UCK1, UFC1, UGT2A3, UGT3A2, UHRF1, ULBP2, UNC5B, UNG, UPK3A, UPP1, UPRT, UQCRH, URM1, UROD, USP14, USP20, USP8, USP9X, USP9Y, UTP18, UXS1, VAMP4, VAMP8, VASN, VASP, VAV1, VAV2, VCAM1, VCAN, VCL, VDAC3, VDR, VEGFA, VEGFB, VEGFC, VHL, VIL1, VIM, VNN1, VPS13A, VPS13C, VPS35, VPS36, VRK1, VSIG10L, VTN, VWA5A, WAS, WASF3, WASL, WDFY3, WDHD1, WDR13, WDR46, WDR6, WDR62, WFDC1, WNT1, WNT10B, WNT11, WNT4, WNT5A, WNT5B, WSB1, WSCD2, WT1, WTAP, WWOX, WWP1, XPO1, XPO5, XRCC1, XRCC5, XRCC6, YAE1, YARS1, YARS2, YBX1, YIPF4, YPEL1, YWHAB, YWHAE, YY1, ZBED2, ZBP1, ZBTB25, ZBTB8A, ZC3H7B, ZC3HAV1, ZCCHC14, ZCWPW1, ZFAND2A, ZFAND3, ZFP36L1, ZFP36L2, ZFTA, ZFYVE9, ZHX2, ZKSCAN1, ZMYM2, ZMYND8, ZNF10, ZNF165, ZNF185, ZNF222, ZNF239, ZNF264, ZNF274, ZNF331, ZNF35, ZNF41, ZNF43, ZNF451, ZNF571, ZNF579, ZNF740, ZNF831, ZNF91, ZPBP, ZSCAN16, ZSWIM7, ZWINT, ZYX
